Paper: PMC11616877
Gene lists read by software from the paper's tables and supplementary files (Rummagene). Names were converted to human gene symbols, whatever the organism studied; row order is not kept.

Column: pgen.1011467.s016.xlsx-Sheet1-S5_Table_Changes_in_myofiber_specification_gene_expression_in_PPP1CC-SSKO_mice_compared_to_control_mice
Genes (9): TNNI2, TNNI1, TNNC1, ATP2A2, TNNT1, TNNT3, MYL11, MYH7, PPARGC1A
